Paper: PMC4070099
Source: Rummagene, which extracts columns of genes from supplementary tables. Genes are given as human symbols even where the study used another organism, and not in the table's order.

Column: 1471-2091-15-10-S1.docx-0-Construct
Caption: isothermal assembly strategy, we generated a comprehensive library of double substitutions (see Additional file **1**)  Additional file 1“A Broad Survey Reveals Substitution Tolerance of Residues Ligating FeS Clusters in [NiFe] Hydrogenase”. Table S1. Doubly- and Triply- substituted mutant list. Table S2. Table of measured enzyme activities. Table S3. List of Plasmids used in this study. Table S4. List of Primers used in this study. Figure S1. Sypro-Ruby stained gel of tandem purification samples. Figure S2. pIY107 Sequence (genbank format)  Click here for file
Genes (10): C12orf57, C2, C3, C4A, C5, C6, C7, C9, PLAC8, SUPT20H
